Paper: PMC8851818
Gene lists read by software from the paper's tables and supplementary files (Rummagene). Names were converted to human gene symbols, whatever the organism studied; row order is not kept.

Column: 12920_2022_1180_MOESM1_ESM.docx-0-Nearest_Gene
Caption: Detailed information on the data sources were shown in Table **1**  Additional file 1. Table S1. Characteristics of the genetic variants used for Mendelian randomization analysis of obstructive sleep apnea on atrial fibrillation. Table S2. Characteristics of the genetic variants used for Mendelian randomization analysis of atrial fibrillation on obstructive sleep apnea. Table S3. Characteristics of the SNPs significantly associated with potential confounders (P < 5×10-8). Table S4. Characteristics of the genetic variants used for Mendelian randomization analysis of snoring on atrial fibrillation. Table S5. Results of causal inference between obstructive sleep apnea and atrial fibrillation. Figure S1. Leave-one-out analysis for causal effect of obstructive sleep apnea on atrial fibrillation. Figure S2. Additional Mendelian randomization analyses of the associations of snoring with atrial fibrillation. Figure S3. Leave-one-out analysis for causal effect of atrial fibrillation on obstructive sleep apnea
Genes (5): GAPVD1 CXCR4 CAMK1D NEDD1 FTO

Column: 12920_2022_1180_MOESM1_ESM.docx-1-Nearest_Gene
Genes (80): NR3C1 SCMH1 KIF3C NACA CEP68 IRF2BPL CAMK2D KCND3 KCNJ5 SMAD7 HERC1 MYOCD MEX3C AGBL4 GJA5 ARHGAP10 ARNT2 CREB5 KCNN3 ASAH1 CGA PTK2 FBRSL1 DPF3 TUBA8 XPO7 TBX5 PITX2 PKP2 SLIT3 HIP1R DGKB SORL1 PHLDA1 FGF5 GYPC GNB4 IGF1R CDK6 UST RPL3L LHX3 SSPN LRMDA CAND2 AKAP6 SLC9B1 NAV2 FBXO32 LRRC10 KCNN2 CFL2 KCNH2 WNT3 REEP1 SPATS2L CUL4A PPP2R3A PPFIA4 SLC27A6 HSPG2 HSF2 CASZ1 NKX2-5 HCN4 EPHA3 GATA4 THRB XXYLT1 AOPEP ATXN1 RBM20 USP34 FRMD4B MYO18B WIPF1 NEURL1 ZFHX3 ERBB4 CASQ2
